Gene lists read by software from the paper's tables and supplementary files (Rummagene). Names were converted to human gene symbols, whatever the organism studied; row order is not kept.

Genes (15): ATG5, ATG7, BAX, BCL2, CASP3, CASP9, CD44, GAPDH, MAP1LC3B, MAPK1, MYC, NANOG, PROM1, SOX2, TP53
Column: 41598_2025_Article_12805.nxml-Table_2-Primers

Paper: PMC12350744
